Gene lists read by software from the paper's tables and supplementary files (Rummagene). Names were converted to human gene symbols, whatever the organism studied; row order is not kept.

Genes (1622): EIF3G, DCD, ERLIN2, GPD2, FBXO7, GAA, PSMB5, SNRPD2, PGLYRP2, RPS18, AP2M1, STIP1, BST1, MYO1A, IFNAR1, VCAM1, ENOPH1, SLC3A1, TSPO, PLXDC2, MUC5B, DDAH1, SYNCRIP, HNRNPR, MME, UFL1, PFKP, MPRIP, IL1RN, MSI2, TPT1, PITPNB, C9, C1QBP, ASRGL1, VLDLR, MMAB, ATP5F1C, HNRNPH3, AMBP, PCNA, GP2, PDIA6, SSBP1, SUOX, HSD17B12, ABCB1, COQ8A, RPS13, DNASE2, APOA4, RPS6, MAT2B, RDH12, EEF1A2, PRKCD, PKM, CD63, MMRN2, HLA-DRB1, HNRNPAB, FLII, CACYBP, HNRNPU, UBE2K, MCCC1, UBA1, LAMP2, IDE, CDH17, RAB10, P4HB, TGFBR2, COPA, PDLIM5, BDH2, SERPINB1, SLC25A5, GLOD4, FUCA2, ENPP7, MAPK1, HLA-DQB1, NDUFB3, APCS, BAX, DUSP3, MPC2, NNT, RCN1, RPS9, NOP56, PTER, NAMPT, GPX3, LGALS3, CBR4, CD163, HADHB, CHID1, HSPA4, S100A4, COPG1, CTBS, CD55, EFNB2, PPBP, MYL6, ALPL, DDX1, CORO1A, HNRNPH2, SIRPA, GRB2, RAB6C, MYLK, ADH1C, HSPA8, SMIM22, FGA, UGGT1, ALDH4A1, CPVL, LRG1, CRK, GLA, ME2, POF1B, PRDX2, CYB5B, TXNDC17, HINT2, TMPRSS6, EIF5, ABAT, C8A, TST, HKDC1, BSG, CORO1C, HNRNPL, NPL, MYH9, CADM1, RPL13, AK2, BKGD, SRSF1, CAPN5, FABP3, RTN4, GPC6, CRYM, CAPZB, PNLIP, COTL1, MUC6, MMP7, CYB5R1, APOB, PLS3, MANBA, CTNNA1, APOH, PTGES3, OSMR, TGM2, NDUFA2, MTHFD1, SF3B3, SPCS2, HPX, BCAT2, PACSIN2, HLA-DRA, GNAS, LCN2, C1RL, PTGES2, AK4, VWF, CTNND1, ABCC3, OTUB1, UQCR10, TAX1BP3, PSMA2, SAR1A, CELA3A, AP2S1, BZW1, ARPC1B, PSMD11, AP3M1, HINT1, PERP, PSMB6, FTH1, LDHA, PRKACA, PTBP1, CCT3, TUFM, RPL9, SLC25A1, LANCL1, PSMB3, CD81, NQO1, CTSD, ARHGDIA, F11R, FAHD1, GCA, CA9, HIBADH, ASAH2, CLN5, SPR, GALM, PSMA4, PDIA4, HBA1, RPL23A, SLC44A2, RPL34, SUCLG2, LGALS4, ATP5PD, HGD, UQCRC2, ASS1, RAP1B, CBR1, ADH5, PSME1, SNCA, ARHGDIB, SHBG, COQ9, PGM1, TXNRD2, SLC46A1, SRP68, GSTZ1, SEPHS2, RPL10, ITIH1, SERPINA6, YWHAE, CSRP1, ARCN1, EPB42, CTSC, MTCH2, DHRS7, MAOA, EEF1D, PDGFD, SHMT1, LIMA1, SERPINA11, PGK1, C7, CLYBL, EPHX1, UQCRC1, CD36, ERP44, MAN2B1, ALDH3A1, VDAC1, ALDH5A1, RPL14, NAGA, CTNNA2, CP, BAAT, SLC6A19, CARHSP1, DLD, STIM1, ESYT1, PRSS8, SSR1, NDUFB7, PRDX4, PHB2, HYOU1, NCSTN, MAL2, FECH, SPAG17, CLRN3, GSTK1, ERN1, VIM, PCBP1, CES2, ACSF2, LGALS2, OLA1, RPS8, FAU, CLDN7, SPTAN1, GOLT1B, LMAN2, SERPINF2, COPZ1, DNASE1, ATAD2, CEMIP2, SNRNP70, GGH, CAPN2, GSDMA, TAGLN, RO60, CBR3, PSMB4, NQO2, SELL, ALDOA, ATP5MK, MYDGF, ADD3, CNPY2, MLEC, OSBPL5, AKR1C4, SOD3, ETFA, FGL1, CA2, HPRT1, CTSB, HABP2, ACP5, AK3, PSMC4, TSFM, SQOR, EML1, ACADS, MIF, MMP8, ACBD3, HNRNPD, PAFAH1B2, GLO1, U2AF2, ITIH4, ARPC5L, PRSS2, NDRG2, GLS, APOC3, THY1, TCN1, PLD3, EIF2S1, SLC25A24, DLAT, LXN, DLST, MPDU1, VILL, CLIC1, PSMA7, SF3B6, NSFL1C, DHRS1, FUBP1, LGALS1, RIDA, MT-CYB, HEXB, PDHB, LTF, NDUFA11, LIPA, LTA4H, SPTBN1, SEC23B, LASP1, RPN2, HNRNPA0, RAN, ITGB1, PTMA, APEX1, ACADSB, TPM1, PSMD5, TOLLIP, LRP6, COX5A, PTPN6, NDUFC2, MYO18A, PSMC1, CHIT1, SNRPD3, VDAC2, CTTN, APOO, SFXN1, SUCLA2, AASS, TSPAN6, FABP5, PSMD14, VDAC3, TMEM167A, AZGP1, TOMM70, LSM8, TSN, FETUB, IMMT, HEG1, ACO1, S100A9, NDUFS5, HLA-A, MRC1, FAM9B, GCLC, CYB5R3, FCN3, SPINT1, PGRMC2, CCT5, SAMHD1, PCMT1, FKBP3, NPM1, S100A6, ANXA4, RAB13, COA6, DPP4, GPX2, TPI1, PNP, PLS1, TXN2, VCL, ELMO2, EML4, ETF1, COPB1, NUDT4, CYFIP1, IL6ST, SLC39A14, IFT20, CMAS, MARCKS, BPGM, RPL15, RBP1, PTPRJ, AGT, TLN1, RAD50, CALD1, TMPO, SYNGR2, CCT2, CDC42, DNPEP, EIF4G2, QSOX1, CSTA, ESD, MANF, CYCS, EZR, BTF3, CD47, ACTN1, SRI, RPL21, ANK1, SCAMP2, ACO2, PRPF8, LHPP, MAN2A1, ATP5MG, SLC37A4, LYN, SUMF2, ERO1A, TSPAN8, CES1, SDC1, C1R, ART4, VTN, CYSTM1, HPN, CKMT2, AHSG, LBP, GALNT3, PLSCR1, TFRC, TKT, ATRN, RPL36, MT-ND4, SIAE, NDUFS7, PSPH, VPS13A, LMNB2, PSMD8, IARS2, EIF4A1, AK1, PSMC5, EFHD2, RPS25, ENPP2, GSTP1, VAT1, PA2G4, CREG1, RPS5, HADH, TMED4, ACTR1B, IDH3A, AP2A2, CCT7, LDHB, BASP1, CHDH, PYGB, PPA2, CNN1, NME1, PCBP2, AKR1C3, RNH1, CIRBP, CAMK2D, NAXD, GOT2, EIF3A, TMED10, NUCLEOLIN, ITIH3, GLRX5, ENTPD5, YWHAZ, CPE, NDUFA6, DEK, CHP1, TRIM23, IAH1, VPS26A, SERPINA3, DPP3, RNPEP, SF3B1, SOD2, PNLIPRP2, CFHR1, BDH1, SFPQ, APOD, RALY, HSD17B11, ASL, ISOC1, ANXA11, PSMA5, SLC4A4, CFH, STT3A, RNF128, CXADR, SND1, ACAD9, GCHFR, AKR1D1, SRP54, NDUFA13, CAPN1, ARPC2, ALAD, HM13, GPD1, PRTN3, SRSF7, ARSA, NUDC, TM9SF2, LEPR, RPS3, GRHPR, THUMPD1, SLC3A2, GFUS, COG5, LRRC19, TRIM28, CZIB, TIMP1, PLEKHA2, GPC1, SSH3, TTC38, IL13RA1, GUSB, SEPTIN10, MAN1A1, PTGR1, TUBB, PROX1, EEF2, DDB1, GNAZ, GNAI3, SDCBP, DDAH2, ILF2, TXNL1, PSMD13, MAOB, BPNT1, CANX, CEL, TREH, ATP5PB, PLLP, DERA, CA4, CRP, KIF5B, GC, GPI, ANPEP, EIF6, DHX15, COPB2, CPB2, CASP6, NDUFA8, FLOT1, PGRMC1, BAG1, RTN4RL2, LMAN1, NME3, GATD3, ATP5PO, CST6, RTCB, PON1, TMED9, PFKL, IGFBP7, FAHD2A, XPNPEP1, KPNB1, CLN3, HP1BP3, ASGR2, DSG2, EPCAM, CLTA, PRKDC, IDH1, HBD, RAB7A, ENO1, TALDO1, NCKAP1, TPD52, TSPAN15, TM9SF3, PGM2, HACD3, AKR7A2, PDILT, RPL19, OCIAD2, RDX, SBDS, YWHAQ, NPC2, FBP1, TXNDC5, CHMP4B, COASY, RAD23A, GSTM3, KRT6B, ACOT9, FAM3C, CDH2, EPS8, CAPZA2, RPL18, PROS1, DNAJA1, SRP14, PAFAH1B1, COPE, CTNNB1, PFN1, PCDHGA2, PREP, LYVE1, S100A10, IVD, IDH2, IL1RAP, CTSL, GSTA3, ECM1, G6PD, CETP, HSPA9, RNASE4, IST1, ECHDC1, RPS21, CSF1R, PLIN2, ABHD10, TRA2B, EGFR, ITGB2, COL6A3, IPO5, HMGCS2, SDSL, C8G, DAZAP1, ALDH1A2, FAT4, PSMC2, QDPR, HLA-B, VASP, ANXA13, EPS8L3, MYO1B, TARS1, ENPEP, PRXL2A, GPX4, RPS15A, VPS35, GALE, ECI2, EFNA1, VARS1, PSMA3, F2, PSMD2, RPL27A, TUBB6, ICAM1, MMUT, ACE2, HMGB2, FNTA, RHEB, CNP, HRG, ENDOD1, ENOSF1, CPT2, SPARC, CFI, PSMA1, SERPINC1, ENPP3, RPL38, COX5B, EWSR1, TOM1, PHRF1, RNASET2, ALDOB, CAPS, C3, ATP1A1, RPLP2, ANXA6, LRPPRC, PGD, INF2, HSP90B1, PPP2R1A, FKBP4, MAMDC4, GPNMB, ARPC5, SCPEP1, HNRNPA3, RPL30, DBNL, CAB39, RPS28, PRNP, PTPRG, CST3, KARS1, CPB1, ACOT13, RPL35, FUCA1, DNM1L, ANXA7, SSR4, PAFAH1B3, PRKAR2A, APOE, ALDH2, TAGLN2, PPIB, DECR1, GDI1, PSMD7, DES, TBCA, ALDH16A1, ETFDH, ANXA1, TPM3, IL1R1, LMNA, HPR, GSR, RAD23B, FCGBP, TMED2, CAPRIN1, CLTB, PSMB9, LRRC59, HSPD1, DPYD, ABCB4, FOLR2, BST2, HNRNPM, MYH14, MPO, ALG1, GMFB, CRYL1, LGMN, RPS19, LGALS3BP, PDIA3, QPCT, RAB18, PITPNA, DSC2, CYC1, ARPC3, NDUFS3, RPS15, MUC1, WDR1, HNRNPF, AP3D1, POR, CDHR2, AKR1A1, PDXDC1, HDHD3, SERPINA5, ACP1, REEP6, ECH1, LRP1, CTSS, METTL9, CAST, SPP1, ECHDC2, TMEM205, CAND1, CPPED1, SKP1, CDC37, FLNB, SPRYD4, JUP, RPL28, ACP2, VCP, TUBAL3, NUMA1, PEPD, APOOL, IGFALS, SPHKAP, CPN2, C6, MERTK, RANBP1, ABCB11, FLNA, CAPNS1, PLD1, SERPINB6, NUCB1, CPOX, KATNAL2, ATP5F1B, YWHAG, SLC25A3, ALDH6A1, RBM8A, CAP1, BLMH, ACAA2, GORASP2, TRIM25, USP14, EHD1, OGDH, HEXA, PPL, EEF1G, PPP1R7, AHCY, SLC1A1, ALDH7A1, ANK3, EIF3B, ECHS1, ENTPD8, RPL37A, APOM, UCHL1, SEPTIN9, PARP4, PVR, SERPINA7, TXN, GDI2, CILP, EIF4A2, C2, BBOX1, BCAP31, RAB3B, HNRNPDL, NSF, SCARB2, COXFA4, ACADVL, CPA1, RPS7, MCU, DHX9, HDHD5, FUNDC2, CKB, PLP2, DNM2, IGFBP5, CDH5, GFPT1, HNRNPA2B1, HDHD2, CIB1, SLC44A1, PDXK, ALCAM, HSD17B4, AKR1B10, SUB1, PSMF1, CORO2A, ANXA5, F12, NDUFA12, ACSL1, CNTFR, DSTN, HSDL2, TFR2, AP1B1, PEA15, ARF4, NIT2, ERMP1, ARF6, TYMP, OSTF1, KRT18, SRSF2, CEACAM1, AHNAK, SLC2A1, PSME2, FDX1, MSN, CLU, RPS3A, GBA1, SDHA, GOT1, VWA5A, CPQ, CA1, SERPINA4, ATP5F1D, SYPL1, MGST3, RTN3, PCCB, ANP32A, GGCT, GMPPB, BLVRA, ARHGEF16, SERPINF1, XRCC6, APOC1, H1-0, IPO7, FGG, MYO1D, STRAP, NDUFS8, AFM, TFAM, CD44, CD109, SIRPB1, PRDX5, ACAA1, CPT1A, MAT2A, ACTR3, RNF40, CS, ABHD14B, IDH3G, VIL1, ALDH9A1, UBE2L3, SUCLG1, AARS1, ACSS3, NDUFB11, CALML5, FAH, NDUFB9, TUBA4A, SLC25A13, MAPRE1, CYB5A, PRDX6, TIMM44, RPS20, ANXA3, UGP2, HTATIP2, TECR, HSD17B2, HDGF, SEPTIN7, PARD3B, PLCG2, GPA33, BAIAP2, YWHAH, PARK7, RAB14, LYZ, RPN1, ALYREF, HDLBP, YWHAB, SERPING1, PLTP, RBP4, RPL7A, SDHC, MTAP, TLR2, C4BPA, RPL22, NDUFS1, ADAM10, AP1G1, NFATC4, M6PR, HARS1, SCARB1, APRT, STT3B, PSMC6, HP, HACL2, FBP2, MT-ATP6, TMX1, VCAN, UQCRB, LUM, SCP2, BROX, LAMP1, SSB, PSMB10, HADHA, HEBP1, NAXE, MYOF, DBI, ZMPSTE24, FLOT2, COX4I1, DDX5, PSMC3, ACAT1, PPA1, PSMD3, PSMD12, CLCA1, IQGAP1, PARP1, WDR11, C1QB, MEP1B, IDH3B, PLEC, TTR, ATP1B1, CCT4, FARP1, PRCP, ADGRG6, HK1, SOD1, AHCYL2, PHB1, EPHX2, MMRN1, LLGL2, CPNE3, LYPLA2, TM9SF4, MT-ND6, ITGA1, H1-5, MYO6, IGFBP3, PRMT1, SEC13, PRDX1, ME1, ARHGAP1, RPL7, TIMP2, SLC25A11, PCYOX1, U2AF1, STOM, KLKB1, RPS23, ARRB1, APEH, TMEM245, TMSB4X, NUDT21, MMP2, SULT2B1, GTF2I, PAH, SEC31A, ACE, RPS16, PCBD1, DDRGK1, RPL8, STAT3, NAPA, NIPSNAP1, PGLS, MACROH2A1, ACTN4, MDH1, TMBIM1, ERLIN1, GPX1, CTSA, DNAJB1, XPNPEP2, RPL18A, ACOX1, SLC25A6, SCRN1, PTPRD, TOMM40, GPT, S100A11, PMM2, RPS2, EIF4A3, USO1, RACK1, EPB41L1, MT-CO2, CSE1L, ITGA3, RALA, TWF1, PPM1A, OCIAD1, PTGR2, COL5A1, PSCA, SEC22B, PZP, MT-ND1, PSMB7, FTL, CMPK1, SDHD, IQGAP2, TWF2, RPL35A, TTLL12, TMT1A, ARL6IP5, LMNB1, PSMB1, PLPBP, CALR, FN3KRP, FN1, SDCBP2, LARS1, GDA, XPO1, GHITM, ETFB, NANS, LACTB, C1S, RPLP1, RPS17, EPHA1, GCSH, RPSA, CNDP2, PUDP, DARS1, S100P, ALDH18A1, DSP, SMPD3, RTN1, CALU, PRDX3, SERPIND1, RALB, HSP90AB1, DPYS, ERAP1, NUDT5, CRYZ, STOML2, PTPA, ARRDC1, CLINT1, RAB6A, FAM151A, FUS, AIFM1, TPR, CLIC6, RNASE2, SCIN, SERPINI1, TMBIM6, PRKCSH, VBP1, UGDH, SLC4A1, MYH11, PPT1, CDH23, USP5, VSIG1, SELENBP1, RPL4, MYO5B, MPST, SDHB, RARS1, TCP1, C5, MYRF, EIF3E, CDH13, SH3BGRL2, RAB1A, GAPDH, CTSH, ANGPTL3, CLTC, PSAP, TF, AP2B1, PIGR, GCDH, NONO, PEBP1, SACM1L, GOLM1, H3-7, PNPO, WBP2, NARS1, NIPSNAP3A, DBT, ANP32B, A2M, DHRS4, AOX1, BLVRB, HBA2, NDUFS4, COX7A2, ERP29, ADH6, DCPH1, MBOAT7, FGB, COMT, GIPC2, EPB41, NDRG1, CTRC, LIN7C, ADD1, ACTR1A, ATP2A2, MCM3AP, HNRNPH1, SURF4, SMPDL3A, ADIPOQ, PAICS, PCK2, ALDH3A2, CD14, VNN1, EEF1B2, HBB, NDUFS6, DDX17, ATP5PF, ATP6V1H, STARD10, GNG12, CDIPT, LACTB2, EML2, GM2A, KHDRBS1, NDUFB6, MGST2, SLC44A4, RPL31, CISD1, UGT2A3, API5, GANAB, GMPR2, NDUFB10, CAPZA1, RPL10A, MYL9, SORD, ACADM, PITHD1, CCT8, ZG16B, RPL23, EPRS1, AFG3L2, PRPF19, ATP6V1A, DNAJA2, CMBL, RPL11, ABCD3, NDUFB4, MCCC2, GLRX, S100A8, CHI3L1, RPS24, NDUFV1, PFKM, GATM, WARS1, ADSS1, MYO1C, GLB1, ESRRB, SERPINA1, PSMD6, SLC12A2, MUC13, DYNC1I2, PDIA5, CD82, EPS8L2, CTSZ, MDH2, FH, CERS2, NECTIN1, NHERF1, AKR1C2, SNRPF, AGR3, ARG1, APMAP, ERGIC1, SLC14A1, ASAH1, FABP1, ABCC2, RAP2C, DCXR, FAM162A, EPDR1, HNRNPK, DYNC1H1, AQP1, SNRPE, CENPV, SAMM50, HSP90AA1, SNX5, RPA2, FMO5, FIS1, ICAM2, RETSAT, OXSR1, PCCA, ITIH2, NIT1, NDUFA9, ILF3, MVP, AKR1B1, NDUFB5, AGL, NDUFA3, RPL12, NAGK, RPS14, AGR2, SNRPD1, SH3BGRL, HMOX2, ISOC2, ATP8B1, HMGCL, PRXL2B, PDCD6IP, COL18A1, RPL5, PTGDS, ALDOC, TPP1, ATP6V1B2, FKBP2, TRAP1, TPM4, TMPRSS2, ALPI, ALDH1B1, PDGFRB, PPIA, ELOC, MATR3, RPL6, NACA, COL6A1, NAGLU, NAP1L1, AKR7A3, CFL1, DCTD, ATIC, B2M, TAF15, HEPACAM, ORM1, PGM3, XRCC5, PPP5C, SLC25A10, STXBP2, NIF3L1, ERH, ARL1, PURA, MGLL, CDH1, CASP14, LCP1, GSTA2, MT-ND5, RBKS, CORO1B, PAPSS1, NDUFV2, ACTR2, NDUFA10, FLNC, CD9, EHD4, DCUN1D1, GSS, DPP7, CAT, CSTB, HYDIN, PLG, HSPA5, NDUFA5, CPM, ATP5F1A, CAPG, NDUFS2, PDCD6, MT-CO1, REEP5, BANF1, SPTB, GMDS, EPHA4, RPL27, DPYSL2, ALDH1A1, RDH11, HSD17B10, MUC5AC, ADD2, PAPSS2, BHMT, SPTA1, ETHE1, LONP1, PSMA6, SFN, TGOLN2, NAPRT, APOA1, BTD, KNG1, CPA2, GPRC5C, CDHR5, AMACR, GNS, OPA1, SLC25A4, APOA2, GSTO1, RAB21, CRAT, AIF1, HIBCH, HNMT, RPS11, TXNRD1, PDHA1, TNPO1, DDX21, BAIAP2L1, OAT, C1QC, LAP3, H4C1, GLG1, DDOST, DSG1, HSPB1, COX6C, HAGH, NIBAN2, RPL3, ORM2, VPS29, HEBP2, NT5E, GHR, ACAT2, CTH, A1BG, ACLY, CRHBP, RER1, SCLY, EPB41L2
Column: 41564_2026_2434_MOESM5_ESM.xlsx-Bile_Proteome_Human-Gene

Genes (1576): UGGT1, COA6, SUB1, FGG, NAMPT, SLC25A13, ACSS3, PNPO, CORO2A, ALDH2, SNRNP70, RALY, RPL4, ACTN4, SCLY, HK1, IL1R1, IDH3A, HSPB1, CZIB, SERPIND1, SEC31A, ITGA1, HNRNPH1, GPX1, RPS2, HYDIN, SH3BGRL2, PCBP2, OTUB1, CD109, DNAJA1, SERPINC1, ERGIC1, SAR1A, PRDX3, SIRPA, TMSB4X, GORASP2, GALM, NIPSNAP1, MYH11, A1BG, SHMT1, HDGF, NDUFB4, IGFBP7, PDHA1, TPT1, ADH6, ARF6, RPS23, IL1RN, ALPI, ACTR1A, ARRB1, ALG1, RPA2, EIF3E, RPS17, PGD, HBA2, PSMC1, GPX2, PAPSS2, RNH1, HARS1, SPARC, CCT7, PSMB9, PAFAH1B3, CFHR1, NDUFA11, CHIT1, AMBP, HLA-DRB1, CIRBP, VPS26A, AGT, PGRMC1, HRG, DCD, ATP5PB, BTD, ATP1A1, FLOT1, PARP4, EFHD2, CES1, APOM, ITGA3, APOA4, SSR1, TRIM23, SACM1L, FABP3, MAL2, ARPC5L, SNRPD1, AQP1, RALA, RPL38, TMT1A, PPM1A, MIF, APOC3, ANGPTL3, ARL6IP5, RCN1, VWA5A, SLC25A10, RAD23B, SOD1, AKR1B10, MT-CYB, TMEM205, RPL35, MYDGF, APOOL, GNAZ, PSMA2, C7, CTSB, STIP1, LHPP, CDHR2, DLD, RPL34, PPIB, RPS8, HNRNPDL, RPL31, RETSAT, IARS2, IL13RA1, AMACR, AGR3, SRSF7, PDIA6, FLOT2, TSFM, FH, ITGB1, BLMH, PDILT, ADH5, SERPINA4, MCCC1, UCHL1, HADHB, DHRS7, TFR2, EPB41, CA9, LTF, COL18A1, FBXO7, CDH2, SUCLG1, TSPAN15, MPRIP, GMPR2, AK1, STT3A, PPT1, API5, AP2S1, C1QB, ANP32B, HMGCS2, RPL35A, SYNGR2, FAM151A, AGR2, SPINT1, AHCYL2, PDLIM5, COPB2, TAGLN2, CHDH, PTGDS, ME2, IDH2, TXNDC17, PPA2, CMPK1, HNMT, BASP1, PRKCD, CAPN2, TCN1, CISD1, ALDOA, COPE, ALDH5A1, AP2A2, SDHD, F12, NIT2, CTSS, SLC1A1, FUCA1, SND1, CASP14, MMUT, FLNA, SERPINA5, CAP1, COX5B, PSCA, HTATIP2, RAB13, EEF2, LGALS3BP, GLRX, NDUFS4, ALDH1A2, AKR7A3, SSR4, CTSA, SUOX, S100A10, PSPH, CPNE3, EPS8, TMED2, SCAMP2, MVP, GUSB, GCSH, HBB, SLC6A19, RPS5, ANXA11, ISOC1, FAU, PSMB6, CASP6, CALU, SSB, FCN3, CXADR, RPS24, PSMA4, FARP1, SRP14, TWF2, USO1, CBR4, PCMT1, ITIH1, TTLL12, GPD1, ALPL, MUC1, ERP44, TIMP1, XPO1, ATP6V1A, PAFAH1B1, SLC44A1, EPHX1, GIPC2, NACA, SAMM50, PLEKHA2, PFKL, RPL7, GHITM, VCAN, ECI2, CPN2, MYL9, CMBL, RPL7A, PRMT1, NONO, VCL, CP, HSP90B1, BANF1, NUDT21, TST, EPHA4, CYCS, TPD52, PCK2, LIPA, RPS21, RBM8A, VSIG1, HM13, CTNNA1, ADD1, ASGR2, TSN, SUMF2, NFATC4, IL6ST, HSP90AA1, STXBP2, PGRMC2, APRT, SRSF2, HINT1, TMX1, PSME1, S100A8, C2, RPL28, ECH1, HADHA, PSMB1, PTPN6, CDH17, KARS1, PAH, SPP1, AGL, CCT4, ACO1, GALE, RAB18, SPAG17, STOM, MCCC2, RTN4RL2, GATD3, TSPO, ARF4, DUSP3, RTN4, TPM4, COX7A2, VPS35, FTH1, CSRP1, GOT1, DPYD, SLC39A14, CLN5, MAT2A, BST2, SEC22B, AIF1, NNT, CREG1, TUBA4A, IDE, RPL9, SDCBP, AKR1D1, XPNPEP1, RPL36, NT5E, MYO18A, RPL22, NAPA, FNTA, TAGLN, NAPRT, APOB, RPL23, RPL18A, NDUFA8, PPP5C, SSBP1, DBT, RPS14, RPL14, SERPINA6, SDSL, TPR, GPI, CTNND1, SRSF1, DECR1, PHB1, TUBB6, DYNC1H1, STT3B, NAXD, FGB, TUFM, SFN, FAM162A, CRP, HLA-DRA, ANXA5, LMAN1, ATRN, GALNT3, CD163, CIB1, GRHPR, RIDA, AFM, CAPN5, RAB6C, IPO5, CTH, OLA1, LGALS1, LRP6, HSPA9, FIS1, TPM3, SH3BGRL, ATP8B1, FAHD1, QSOX1, KNG1, HNRNPR, CHP1, HLA-A, LYZ, COPZ1, PCCA, ABHD10, PTBP1, SHBG, SLC4A1, RARS1, HEPACAM, PSMB4, LUM, MANF, AHSG, SERPINF2, COX6C, UBA1, NDUFB5, OSTF1, CAPN1, LXN, ENPEP, LMNB1, DCPH1, TBCA, TREH, SCRN1, LAMP1, LEPR, GSTO1, LRRC59, PPIA, PSMB5, ACAA1, ITIH3, ADSS1, MYRF, PRKCSH, TWF1, PDIA4, CEACAM1, HYOU1, EPB41L2, PRKAR2A, ICAM2, EPB41L1, FLII, DDX21, SLC3A1, SMPDL3A, ADIPOQ, ATP1B1, ATP5F1D, HLA-DQB1, AIFM1, CLDN7, RAP2C, HNRNPH2, APOD, PSMA1, HDHD3, RPS18, MACROH2A1, RPL6, GPT, RTN1, LDHA, EIF4G2, HSPD1, TUBAL3, CORO1B, NDUFA2, TRA2B, DHRS4, GBA1, CALR, ALDH16A1, GOLM1, ANPEP, PSMD2, MTAP, VNN1, ANK1, LASP1, ISOC2, NUMA1, ADD3, PZP, LGALS4, CAB39, RAB1A, CYB5B, ABCD3, SERPINI1, NDUFA13, HIBCH, NDUFV2, HABP2, CPT2, MUC6, COG5, CPA1, HNRNPA0, SPTB, ARCN1, S100A4, PLEC, EPHX2, WDR11, DDX1, ERMP1, ADGRG6, CTNNB1, PFKM, PCYOX1, PLP2, CAPRIN1, CD81, ACLY, FOLR2, ILF2, PTPRJ, C1QC, PSMD12, GM2A, PCBD1, TIMP2, GSDMA, MYO6, HAGH, TTR, CFL1, HMOX2, ANXA6, DNM2, PA2G4, IDH1, ACAA2, ARPC3, DSC2, VASP, NDUFB9, SNRPE, ENPP2, ERN1, DBI, CFH, CLRN3, EGFR, ATAD2, COL6A1, ITIH4, DPP3, TMEM167A, YWHAG, BAAT, LYN, NAGK, GPD2, BAIAP2L1, SLC25A4, YWHAE, NDUFS2, CAMK2D, GSTZ1, ACOX1, SPRYD4, LSM8, PSMD5, AHCY, TMPO, ESYT1, PGM1, CES2, GATM, PRKDC, IMMT, TYMP, NDUFS8, APMAP, GPRC5C, SERPING1, TM9SF2, DHX15, UBE2L3, GCA, SLC37A4, ARPC5, SLC4A4, FBP2, CPB1, NUDT4, IST1, BHMT, DSTN, ATP5PD, GNAI3, CLCA1, HNRNPM, GLA, PRKACA, ALCAM, MPDU1, VBP1, ARHGEF16, COPG1, GAPDH, DNASE1, P4HB, HNRNPL, PCNA, TFRC, PLCG2, PIGR, PGK1, COX4I1, GPA33, CYSTM1, RPN1, SLC14A1, TARS1, FDX1, MBOAT7, RPSA, PSMA5, DSG1, SELL, S100P, CRYL1, CCT3, TKT, CST6, TALDO1, ADAM10, CD55, RO60, RPS6, ALDH9A1, ENPP3, HPN, CDH23, PDXK, COASY, NIF3L1, BAX, BDH1, PNLIP, ATIC, NAXE, FBP1, CCT5, ABHD14B, UQCRC1, FUNDC2, RPL15, SPR, ALDH3A2, MTCH2, PSMD7, RAB3B, DCXR, ERP29, NPL, AKR7A2, ACOT9, PTPA, HDLBP, ITIH2, SIAE, FAM3C, GSR, RPS15, DLST, CYB5R3, LYPLA2, PARP1, TMED10, NDUFS1, NDUFA6, MARCKS, PITPNB, SCARB2, PEBP1, CRAT, SUCLA2, MAN2B1, VCAM1, CHI3L1, UGDH, MT-ATP6, PAFAH1B2, GSTK1, CLN3, TMED9, NDUFB10, RAB10, VARS1, PLD3, LBP, GNS, TSPAN8, FCGBP, EEF1B2, GLS, ACADM, APEH, OGDH, H3-7, OSBPL5, MME, HEBP1, NIPSNAP3A, GFPT1, GNAS, CYB5A, PRSS2, ELMO2, UGT2A3, ABCB11, WARS1, CEL, PTER, NDUFB3, PHB2, GSTM3, GTF2I, LMAN2, CNN1, MMAB, STOML2, DNM1L, ALDH18A1, PARK7, CD14, ENPP7, CRYM, RPS9, IGFBP3, RAB6A, EIF3G, CYB5R1, IQGAP1, PTGES2, COL6A3, ACSL1, RANBP1, SPTAN1, ABCB1, DHRS1, PSMA3, NPM1, CORO1C, CHMP4B, SRP68, SERPINA3, OCIAD2, QDPR, PLS3, LMNB2, PPP1R7, BKGD, EEF1G, UBE2K, DPP4, HACL2, C8A, ACP5, ABAT, SBDS, INF2, PSMC3, MYO1A, MLEC, GANAB, MAMDC4, HPX, CD63, CD9, CDC37, ARHGAP1, CSTA, GDA, PLS1, DES, EPCAM, VDAC2, MGST3, SF3B3, RDX, PTGR1, ATP5MG, PGLYRP2, NCKAP1, RTCB, ALYREF, MYO5B, APOH, GCLC, CETP, PSMD14, ALDH1A1, ALDH4A1, PPA1, NDUFS3, PRDX4, EIF4A3, APCS, AP1G1, CD82, COPB1, SFXN1, RNASE2, REEP6, ERLIN2, ELOC, PRDX2, C5, XRCC5, PSMC6, PLTP, FGA, ABCC2, ERAP1, RPLP2, YWHAH, LRRC19, F11R, TGOLN2, CTSH, ECHDC1, ACP2, PKM, SNCA, PREP, MYL6, FUCA2, UQCRB, MDH1, NDUFV1, MMP2, ASRGL1, G6PD, PSMB7, TM9SF3, ARHGDIB, CPA2, MT-CO1, CPVL, RAD50, H1-0, NDUFA5, CTTN, LYVE1, JUP, HSPA8, SCARB1, IVD, FUS, STARD10, TXN2, RPL8, RPS20, PSMD11, TF, CENPV, AOX1, SSH3, LAP3, PITHD1, TTC38, AZGP1, MYH14, BDH2, MMP7, MUC5B, CD47, NQO2, BBOX1, PMM2, HNRNPAB, LDHB, AASS, MMRN2, LMNA, HLA-B, DPP7, RAD23A, ABCC3, CAPZB, HEXA, SYPL1, ERH, COX5A, IDH3B, GLB1, GSTP1, FKBP3, GPX4, VDAC3, CPT1A, CPQ, CPOX, HSPA5, ANP32A, CPB2, EPRS1, H1-5, RDH11, MAT2B, THUMPD1, PSMA7, CBR3, LRP1, PGLS, PNLIPRP2, HDHD5, M6PR, NAGLU, ARPC1B, ARG1, GOLT1B, CDH5, H4C1, RPS28, PRCP, SRP54, XPNPEP2, B2M, RPS16, COMT, ANXA1, PSMA6, PPP2R1A, ALAD, EIF6, COTL1, HBD, AP3D1, GLRX5, RAB7A, PRDX6, NUDC, CLINT1, BPGM, RNASET2, PNP, EFNA1, TNPO1, SERPINA11, DNAJA2, NSFL1C, FTL, LRPPRC, BROX, EWSR1, DYNC1I2, CLIC6, NAGA, KIF5B, RPS19, AKR1C4, AHNAK, ORM1, MMP8, GGH, PROS1, CD44, KPNB1, SORD, GSTA3, PPL, ART4, HSD17B2, MTHFD1, USP5, NIT1, NDUFA10, SPTA1, SLC12A2, DNASE2, LGMN, RPL21, EHD1, TPP1, SLC44A2, CSF1R, NDUFA3, MYH9, ACE, DHX9, RPS13, ZG16B, SNRPD2, AP2B1, ATP5F1C, MCU, STAT3, NIBAN2, CSE1L, TRAP1, PDGFRB, PSAP, SERPINB1, DDAH1, YWHAZ, PTPRD, BCAP31, VAT1, RPL12, PSMD8, ATP2A2, CAPZA2, LIMA1, ALDH1B1, SQOR, CAPNS1, CNTFR, WDR1, HIBADH, IDH3G, EIF5, CTSD, CNDP2, USP14, HBA1, MERTK, PRPF8, ETFA, APOE, RPL37A, CORO1A, ACBD3, PDXDC1, AP2M1, CDC42, GSTA2, CA1, PLIN2, LIN7C, PTGR2, NDUFB6, NANS, GP2, APOO, KLKB1, ACTR2, PLXDC2, NDUFS5, SLC2A1, PSMD3, MPST, C4BPA, MAN2A1, TOMM70, OXSR1, CKB, SMPD3, DBNL, C1S, ERLIN1, MATR3, MYLK, PAICS, SCP2, DLAT, TUBB, SOD2, GMFB, GPNMB, MGLL, AKR1A1, FAT4, ORM2, FLNB, SERPINA1, OSMR, TMPRSS6, CTSZ, RPS7, VCP, NUCLEOLIN, UQCR10, ACADS, CFI, RPL27, RER1, RPL18, NUDT5, TRIM28, DCTD, CCT2, HKDC1, TAX1BP3, FN3KRP, SLC25A5, AKR1B1, FMO5, HNRNPA2B1, NDUFS7, TXNL1, HNRNPH3, TPM1, ACAT2, HSPA4, ARRDC1, COQ8A, CTBS, MANBA, VPS13A, EIF4A1, CS, CILP, SLC46A1, HEXB, ANXA7, TGM2, PAPSS1, BZW1, EIF2S1, CRYZ, PSMB3, ACAT1, SLC25A11, PRDX1, NECTIN1, DDOST, TIMM44, COL5A1, TFAM, GGCT, AK4, RBP4, GHR, CDH1, RALB, GMPPB, SLC25A6, AKR1C2, ADH1C, MAPK1, THY1, MRC1, GCHFR, EPS8L3, BST1, SEC23B, ITGB2, PEPD, STRAP, HDHD2, RNF40, C3, NDUFS6, CAND1, CDH13, CLU, PLG, UQCRC2, MUC5AC, CA4, C1RL, PPBP, RTN3, ECHS1, PRXL2B, PDGFD, BCAT2, GLOD4, MYO1D, CKMT2, RPL27A, DPYS, ACO2, FABP1, REEP5, IFNAR1, ARPC2, AARS1, DSP, GDI1, EPDR1, NPC2, PDHB, CRK, ILF3, HNRNPK, BLVRA, UGP2, SERPINB6, CLTC, ANXA13, ATP6V1H, BAG1, CTSC, ENO1, RPL5, YWHAB, CTRC, APOC1, A2M, CSTB, LCP1, CCT8, TMEM245, TMPRSS2, VPS29, CRHBP, RPS11, LACTB, RNF128, PFN1, C1R, MGST2, EEF1A2, PACSIN2, MPO, TOM1, PSME2, ETFDH, SF3B1, KATNAL2, GLG1, HPRT1, HSD17B11, CNP, PLPBP, CAPS, ACTR3, EPS8L2, CHID1, PUDP, DPYSL2, CPM, APOA2, DERA, VIL1, EML4, PSMD6, MAOA, ARL1, PSMC2, DSG2, RPS3, TLN1, HSD17B10, ASAH1, RPS15A, SLC25A3, CLTA, PRSS8, HP, ICAM1, NUCB1, TXNDC5, DARS1, VIM, CMAS, EZR, RPL3, EIF4A2, ATP5MK, BLVRB, MUC13, SNX5, SEC13, LACTB2, HNRNPF, HSP90AB1, AK3, SLC25A24, SURF4, HP1BP3, SUCLG2, RPL10, SULT2B1, PON1, NSF, LARS1, SRI, SPTBN1, C8G, UFL1, LGALS3, EEF1D, SELENBP1, NME3, ACAD9, AKR1C3, DDX5, CBR1, OAT, RPL23A, LONP1, ZMPSTE24, EPB42, PLSCR1, RAB14, PRTN3, VTN, PTPRG, PCBP1, S100A11, HMGB2, NHERF1, DNAJB1, NAP1L1, ESD, PLLP, PYGB, PRXL2A, AK2, TAF15, ACTN1, CALD1, EML2, SLC25A1, ALDH6A1, TMED4, RPL30, CAST, SNRPD3, DDRGK1, ME1, PCCB, MSN, F2, RPL13, ABCB4, TRIM25, PLD1, COXFA4, ENTPD5, TECR, AP1B1, XRCC6, EPHA1, SNRPF, LANCL1, POR, NME1, LRG1, GDI2, SFPQ, DDX17, BTF3, SDHB, DCUN1D1, MYOF, ALDOB, CD36, RAN, PRDX5, TMBIM6, NDUFB7, NOP56, ATP6V1B2, RBP1, PTGES3, SDCBP2, ATP5PF, ECHDC2, CYFIP1, SYNCRIP, ANXA3, MPC2, NDRG1, TXNRD1, PDCD6, HSDL2, SOD3, HEBP2, CYC1, OPA1, MT-ND4, ACSF2, FAHD2A, ENOSF1, EIF3B, TCP1, CARHSP1, EML1, C6, DDB1, ASAH2, ECM1, DNPEP, ACP1, NDRG2, HINT2, NQO1, GPX3, DDAH2, LCN2, SCIN, ETF1, TPI1, CAT, VDAC1, CPPED1, GOT2, SAMHD1, CELA3A, PRPF19, PDIA5, HPR, MT-ND6, MAPRE1, MDH2, AFG3L2, FABP5, EHD4, ENOPH1, GAA, BAIAP2, MT-CO2, HNRNPU, WBP2, VILL, ENTPD8, C1QBP, CANX, CLTB, TOLLIP, ATP5PO, ERO1A, YWHAQ, IL1RAP, U2AF2, APEX1, PDCD6IP, VLDLR, ETFB, ARSA, RPS25, KRT6B, TXNRD2, TGFBR2, SDC1, ATP5F1A, NDUFA9, POF1B, MT-ND5, RPN2, QPCT, RDH12, HSD17B12, FGL1, ALDOC, ALDH7A1, RNASE4, RPL10A, GC, TXN, CDHR5, PURA, SPCS2, PTMA, CA2, PSMC5, PERP, ALDH3A1, PITPNA, CEMIP2, LTA4H, CST3, CTSL, CAPG, SIRPB1, SERPINF1, SDHA, CLYBL, GCDH, ACADSB, LAMP2, OCIAD1, PSMB10, PSMD13, GMDS, ANK3, ESRRB, MYO1B, MCM3AP, C9, COPA, PSMC4, IGFBP5, KRT18, ACADVL, S100A6, LLGL2, HADH, ATP5F1B, MAOB, FAH, FN1, GNG12, AP3M1, HACD3, ARHGDIA, GFUS, PSMF1, HGD, GSS, SF3B6, GRB2, FKBP2, GLO1, NARS1, RAP1B, SLC3A2, DAZAP1, PVR, CLIC1, SERPINA7, RACK1, NCSTN, RNPEP, IGFALS, GPC1, BPNT1, HNRNPD, MMRN1, APOA1, KHDRBS1, S100A9, RPS3A, CALML5, ASL, HSD17B4, CAPZA1, MAN1A1, SMIM22, DEK, ACTR1B, CNPY2, RPL19, MYO1C, MEP1B, HNRNPA3, SCPEP1, HMGCL, BSG, PFKP, PDIA3, IQGAP2, MSI2, RPL11, SLC44A4, SKP1, COQ9, PRNP, GPC6, ETHE1, ASS1, SEPHS2, PEA15, IAH1, ACE2, FKBP4, ANXA4, LGALS2, PGM2
Column: 41564_2026_2434_MOESM9_ESM.xlsx-Fig_4C_Human-Gene_name

Paper: PMC13423828
